Paper: PMC7830224
Source: Rummagene, which extracts columns of genes from supplementary tables. Genes are given as human symbols even where the study used another organism, and not in the table's order.

Column: ijms-22-00878.nxml--Gene_Name
Caption: pain, many of its members have been implicated in pharmacogenetic modulations of drug effects (**Table 3**)  Gene variants with reported pharmacogenetic effects. The table provides a summary of variants in genes included in the proposed panel of n = 72 genes and found in the DNA of the 61 analyzed subjects, that have been implicated in a pharmacogenetic context to modulate the effects of drugs administered for the treatment of pain or as disease modifying therapeutics in a painful diseaseADRA2AADRB2CALCACCL21CD40COMTDRD2ESR1IFNGIL1BIL6MTRROPRM1P2RX7PTGS2
Genes (20): CASP9, ACAN, POMC, ACE, P2RX7, MTRR, NR3C1, PRKCA, HTR2A, IL6, ESR1, PGR, TLR4, TRPM8, TRPV1, CCR2, CD4, IL1RN, SERPINA6, CFTR
